Source: Rummagene, which extracts columns of genes from supplementary tables. Genes are given as human symbols even where the study used another organism, and not in the table's order.

Genes (12): ATP5MK, BICRAL, AURKB, DEMA1, AGAP3, BCL2L12, ANXA2, AP3M1, ATG7, RBIS, AURKA, BCS1L
Column: sciadv.aea2001_sm.pdf-0-Unnamed_0

Genes (24): EPB41L1, CARMIL1, CHID1, CHCHD7, CNDP2, CDK16, CEBPZOS, ERMARD, CDC42, EBPL, CD59, CTNND1, DEPDC4, FOXK2, DDR1, CYBC1, ELOC, ERC1, FKTN, PSME3IP1, FAAP20, DDX39B, DCAF7, CARS1
Column: sciadv.aea2001_sm.pdf-1-Unnamed_0

Genes (17): ISOC2, LPIN1, ILF3, GPS1, HNRNPR, GGT6, LAMP2, KARS1, HDLBP, GRN, GAA, GALE, INO80E, ZNF875, INTS12, HMGA1, KCTD21
Column: sciadv.aea2001_sm.pdf-2-Unnamed_0

Genes (22): MTERF4, MANBAL, MEGF8, MVK, MRPL55, NDE1, NSMCE1, LRIG2, MYO1C, NKAPD1, MACC1, NUDT1, MRRF, MB, MYL6, MGAT5, METTL23, MROH1, PTGDR, MIOS, MOK, MMP17
Column: sciadv.aea2001_sm.pdf-3-Unnamed_0

Genes (18): PILRB, PTRH2, PISD, PIGO, NUTF2, PAPOLA, PYM1, OSBPL2, PDCD11, RABGGTB, PUF60, PHPT1, P4HA2, PTBP1, PSMC5, PDCD10, PHB1, RGL2
Column: sciadv.aea2001_sm.pdf-4-Unnamed_0

Genes (20): RHBDD1, STEAP3, SLC30A5, RPL17, TAF1C, SRRM2, RPS24, SDHAF2, ST7, SKA2, STAMBP, SMUG1, SLC37A4, SEPTIN7, RWDD1, SUV39H2, SRSF2, SLC29A1, SLC25A29, RNPS1
Column: sciadv.aea2001_sm.pdf-5-Unnamed_0

Genes (16): ZNHIT1, TMEM267, TMEM116, PTGDR, UBA52, ZNF417, TMEM11, ZNF707, TELO2, UBE2D3, ZNF561, WARS1, LDAF1, TMEM141, TAF1C, TMEM39B
Column: sciadv.aea2001_sm.pdf-6-Unnamed_0

Paper: PMC13651863
